Source: Rummagene, which extracts columns of genes from supplementary tables. Genes are given as human symbols even where the study used another organism, and not in the table's order.

Genes (5): CAT FBN2 PCYT1A TSHZ1 UGT8
Column: pone.0093834.s001.docx-0-MseI
Caption: The complete mapping population was genotyped with 13 AFLP and seven SSAP primer combinations (**Table S1**)  AFLP and SSAP primer combinations used, indicating number of polymorphic alleles present in each combination. Marker names are given. (DOCX)  Click here for additional data file

Paper: PMC3972243
